Paper: PMC9613502
Gene lists read by software from the paper's tables and supplementary files (Rummagene). Names were converted to human gene symbols, whatever the organism studied; row order is not kept.

Column: JLB-112-1343-s001.docx-0-ABCA8
Caption: 71 DEGs, 49 (69%) were IRGs (Figure 4(I)). These DEGs are listed in Table **S1**  Supplement Material  Click here for additional data file
Genes (10): CHAC1, GARIN4, TRIB3, BATF3, RIC3, DNAH10, KIAA1671, HOXB9, NIPAL4, MEIS3

Column: JLB-112-1343-s001.docx-0-AC022075_1
Caption: 71 DEGs, 49 (69%) were IRGs (Figure 4(I)). These DEGs are listed in Table **S1**  Supplement Material  Click here for additional data file
Genes (9): TSPAN2, NMUR1, SLC60A1, SPATA18, CLMP, BBC3, G0S2, LCE1C, HSF4

Column: JLB-112-1343-s001.docx-0-AC022816_1
Caption: 71 DEGs, 49 (69%) were IRGs (Figure 4(I)). These DEGs are listed in Table **S1**  Supplement Material  Click here for additional data file
Genes (9): TIMP3, PHGDH, CRIP2, GDF15, IFNB1, BEX2, MUC12, UNC13A, EDA2R

Column: JLB-112-1343-s001.docx-0-ARHGEF37
Caption: 71 DEGs, 49 (69%) were IRGs (Figure 4(I)). These DEGs are listed in Table **S1**  Supplement Material  Click here for additional data file
Genes (10): NECAB1, GPC1, TKTL1, CRYBG2, CABP4, ENC1, YES1, PSAT1, KANK3, MANSC1

Column: JLB-112-1343-s001.docx-0-ASNS
Caption: 71 DEGs, 49 (69%) were IRGs (Figure 4(I)). These DEGs are listed in Table **S1**  Supplement Material  Click here for additional data file
Genes (10): GPR143, F12, ZNF778, TRAF1, KAZN, MDM2, CD70, NFATC2, DEGS2, RGS9
